Paper: PMC7911876
Gene lists read by software from the paper's tables and supplementary files (Rummagene). Names were converted to human gene symbols, whatever the organism studied; row order is not kept.

Column: pharmaceutics-13-00184.nxml--Sample
Caption: determined. The composition, particle size, and structure ordering of each sample are shown in **Table 2**  Preliminary experimental elements and summaryF1F2F3F4F5F6F7F8F9F10F11F12F13
Genes (10): F2 F3 F11 F9 F8 ATP5PF F7 F10 F12 F5
